Gene lists read by software from the paper's tables and supplementary files (Rummagene). Names were converted to human gene symbols, whatever the organism studied; row order is not kept.

Genes (1107): PPP1R1B, NDUFS2, FZD6, CUL1, MAP2K6, CDC42, HLA-B, ADCY6, SLC12A2, TICAM1, SPN, GABRP, LRRK2, H2BC12, CASP7, KAT2A, CSNK2A1, FANCA, BHLHA15, MACROH2A1, FPR2, LAMB1, ITGB8, SCARB1, NFKBIB, PSMD7, ARPC2, CDC26, POLR3G, AP2A1, ROCK1, TAB2, SDHB, UQCRQ, AP2M1, COL4A4, PDGFB, CEBPA, NDUFB5, TNFRSF1B, NFYC, MASP1, EEF1A2, OAS1, CCNB2, LMNA, TYK2, LYN, NOD2, IL7R, ADCY7, H2BC5, DNAH1, PPARG, CD1D, RAN, GNG10, NDUFS4, DAXX, KSR1, CACNG7, CASP3, APP, ADAM10, POLE, IL11, COX7C, PKIA, HDAC10, SHC1, E2F1, RAPGEF3, CYP27B1, VCAM1, CRTC2, CTSS, DOCK1, PPP3CB, NDUFA1, TERT, ANAPC11, THBS3, GPX1, DDB1, ATP2A2, IDE, STAT6, WNT9A, CD40, WNT7A, WNT2B, FZD4, PRKCA, ATP6V1F, RAP1A, MACROH2A2, ITGA10, SRSF1, DCTN4, PRKCD, WNT10B, HES1, YWHAE, ACTB, YWHAQ, CSF1, PTTG1, VDAC2, ATP5MC1, SIRT1, NCAM1, MAVS, PLK3, LAMA1, PRKG1, MYL2, MAOA, SERPINB3, CLDN16, RORA, MARCKSL1, DDB2, PLCG1, GNAL, UQCRH, SRF, HLA-DPA1, ITGA9, BDNF, IL2RB, BACE2, BRAF, SLC18A2, ARHGEF26, NCSTN, NDUFA7, IFIT1, POLR1C, FN1, DDX39B, IL21R, PDE4B, GATA3, ATP6V0A1, NDUFV1, IL12A, TJP2, APH1B, IFNGR1, CDC23, POLR2F, CACNA2D1, EIF4G1, TAF9B, CSK, CDK4, CXCR1, MME, TLR4, POLR2L, PCNA, MCRS1, WNT16, IKBKE, GUCY1A1, PDIA4, ITGAV, PPP2R2A, DYNC2H1, PIK3CA, ERCC1, NDUFB4, ITGB1, MAD2L1, MAPK1, POLD1, ROCK2, HLA-DPB1, MYD88, RFXANK, BID, TUBB3, ITPR2, RANBP1, HBA1, NOD1, ATP5F1C, RAB9B, GRM3, BIRC5, C2, NOTCH1, NDUFA10, SP1, CTNNB1, LSP1, JAM2, RAB1B, NDUFA12, IL18R1, ETS2, LAMB3, HTRA2, BCL2L11, SERPINE1, UBE2L6, SEPTIN8, GRK2, GNAO1, IL1R2, CFTR, HLA-DRA, FANCF, TP73, COX7A2, RACK1, MX1, ENTPD8, NRAS, CAMK2B, PER1, CD81, CACNA1S, RPA2, FANCB, NUCLEOLIN, COL1A2, BBC3, VDAC1, EPX, HIP1, TNFRSF11A, COL4A1, TNFRSF10B, MAP3K1, TAF6, YWHAH, POLI, ADCY3, MSX2, POLR3C, SEC61G, PLA2G4E, PRKX, CACNA2D3, VCL, IL15RA, IRS1, ATF1, FZD1, ATP6V0A4, PRKAG1, MED8, DYNC1LI1, NDUFS8, H2BC21, IL1A, GRK6, ATP6V1E1, CCND1, PLA2G4B, PLCB3, UBE2G1, SPHK1, XIAP, LTB, GNAI3, RAB5A, RAB7A, ARPC1B, NDUFAB1, CCNA2, PDE1C, GNA11, TAF6L, FDPS, SAR1A, HSF1, SRSF3, ADA, HTT, PRKCQ, JAK3, SEPTIN11, CDH2, CBLC, HNRNPK, MAPT, SEPTIN1, IDO1, NDUFA11, KLC4, NEDD4, REV3L, DNAI1, PRNP, ADORA1, DSP, IL4R, TP53INP1, PLCB1, TUBA1B, NDUFB11, COX7B2, DVL3, RIPK1, RPA4, MAPK10, RPS6KA6, UBB, CAV1, PIK3R3, PPIF, IRAK2, CD36, H2AC8, ETS1, FZD8, NDUFS1, TNF, NCK2, TNFRSF10C, UQCRC2, HLA-A, MDM2, CACNB4, MAP3K5, POLR3K, IKBKG, CDK6, BIRC3, CFLAR, COL11A1, PDE4D, PML, PPP1CB, TOMM40L, ARPC5, ORAI1, PMS2, PIK3C3, CYBA, UBE2R2, CDKN2C, ACTC1, KAT2B, WNT4, COX6C, COL5A2, PAK1, ADRB1, PFN1, UNG, CACNG8, C3AR1, RYR1, CACNA1B, SND1, CXCL1, SNCA, TLR2, FAS, NXT2, CHEK2, LAMA2, IL1R1, NDUFB10, ATP6V1E2, RHOA, KLRC1, RIGI, PKN3, SNRPD3, ERN1, PTPRN2, GRIN3B, POLD2, TNFSF14, LCK, CCNA1, ARRB2, PDE7B, POLD3, GYPC, LAMA3, DSC2, NAE1, DLG1, TGFB2, RAP1B, ATG5, ATP6V0D2, TGFBR2, PDE4A, SERPINB1, SLC25A5, ADIPOR2, BMAL1, RXRA, AP2B1, ITCH, OAS3, AKT2, HDAC2, CAMK2D, KRT10, MYH14, ATM, GTF2IRD1, F2RL1, NFKBIE, EIF4G2, FLNC, CDC27, MAP2K3, CD14, HSPA9, LAMP2, MYC, E2F2, UBA7, PIK3CD, SLC8A1, PTGS2, CFI, AKAP8L, EIF2AK3, PSMD1, MAP2K7, CACNG4, APOE, RNASEL, MAP3K11, CSF2, LRP1, RPS6KA2, RSAD2, EIF3H, MLH1, HDAC4, IRF7, EME1, TG, NDUFB6, WNT6, POLR2A, MSN, CORO1A, NCF2, PER3, MAP3K7, COL5A1, CRKL, GRIN2A, PPP2R1A, CXCL2, PPP2CB, TH, PARK7, DSG2, CASP10, MRAS, ALOX5, NR1H3, HDAC1, PXN, SNRPD1, HKDC1, TNFRSF1A, HK2, SP100, NDUFA13, LAMP1, VEGFA, PAX6, TNFSF13B, CCND2, CLDN15, CXCL12, PRKAB2, PLEKHM2, IL6, CASP8, USP1, ITGA4, TSPO, GAPDH, CFD, CREB3L1, CACNA2D4, PLA2G4A, PRKAG2, ATP6V1B1, RPA1, TCF3, TCIRG1, NLRX1, DMD, PSMC5, APH1A, FAAP100, XBP1, TAF13, ALYREF, COX8A, ATP6V0B, WDR48, MAPK11, MAOB, COX6B1, RAC1, IL2RG, SKP2, ACTN4, GABRQ, NECTIN1, H2AC6, MAPK13, TNFSF11, TRRAP, INSR, CCNE2, ELK1, CAMKK2, SAR1B, PSMD4, UBE2D2, PRKAA1, NCF1, NFKB2, FZD7, CD44, WNT5B, CASP1, HSPA1L, IL1B, NDUFC1, ITGA3, CDC16, RILP, RB1, XPO1, UQCRFS1, EGR2, UBE2G2, DNAJB1, BCL2L13, RAF1, COX6B2, TUBB, GPR37, PLCB4, MRC2, NECTIN2, CLOCK, MAP2K2, CDC34, STAT5B, ANAPC5, KLC2, ADORA2A, GPSM1, TCF7L2, DNM3, COXFA4L2, UBA1, ARPC1A, PSMD8, TLR5, PDGFRA, HLA-G, CRK, ENTPD1, SERPINB13, PKN1, C1QBP, IL6R, ARHGAP10, GNAZ, CSNK2A2, TFAM, FLNB, FYN, SEC61A1, ALS2, AKT3, RAB5B, GNA12, DNM1, CDC20, CXCL10, SRSF6, RPS6KA3, PRKACA, LAMC2, NCOR2, TRAF1, GUCY1A2, PRKCE, HBS1L, NFATC2, HCFC2, CTTN, PSMD6, GNA15, DIAPH1, CPE, COL2A1, DCTN2, KRT18, PFN2, FAN1, SPHK2, SERPINB4, TAB1, NR5A2, TMPRSS2, CDKN1B, EEA1, ATP6V1C1, HDAC6, GNG12, NDUFS7, COL1A1, STAT2, CAMK2G, CLTA, RAC3, CPSF4, PYCARD, BNIP3, SHC3, SOCS2, SRSF9, GABRA2, CAPN1, CAV2, MYH10, CLTCL1, UQCRB, SLC29A1, NDUFB9, DNM2, PDGFRB, TNFAIP3, IL12RB2, NOS1, SRSF7, POLR2H, WNT11, GUCY1B1, PKP2, ACTG1, FZD10, KDELR1, CLDN23, EIF3E, TRAF2, TGFB1, ITGA1, CCND3, TRADD, C1R, SOCS1, PKM, TRAF6, NEFM, HLA-DMA, NFYA, PPP2R2C, LAMA4, RORC, CCL2, BAD, MLX, SLX4, CAMKK1, THOP1, NKX6-1, SEPTIN6, WNT3A, COL4A6, HHEX, ANGPT1, CD8A, ATP5PO, FANCC, LDLR, SGCB, CSF3, YWHAB, POLR2B, PIK3CB, CCNE1, LAMC1, CLDN1, ENTPD3, STAT5A, TBP, RMI1, WASF1, HDAC7, TBPL1, TUBB2B, FLNA, SEC61B, TLN2, DCLRE1C, GNAI2, NDUFV2, ITGA11, MAPK3, PRKACB, DRD2, HLA-DQB1, NDUFS3, POLB, ATP6AP1, HSPD1, PPP3CA, CDH1, TPM4, CANX, CYC1, ITGB2, PTPRZ1, CLEC7A, VIM, MAPK12, CD2AP, IL18, ATP6V0E1, STAT3, CBLB, ADAR, TUBA1C, WASF2, POLR3B, CXCL8, KDELR3, MMP9, H2AC25, KPNA2, BIRC2, PPP1CC, TELO2, ATP5F1D, AP2A2, GIT1, FGR, E2F3, CREB5, ICA1, MET, OCLN, CBL, TACR1, VDAC3, PDGFA, ARHGEF2, CXADR, TUBA3C, FOSL1, TAP1, LEF1, TMPRSS13, POLE4, ITGB6, MAP2K4, CD46, GNB5, ITGB4, HDAC5, ATP5F1B, PPP2CA, DVL2, F11R, ADCY9, BUB1B, CD38, SIN3A, IKBKB, PSEN2, POLR2E, SRSF2, ATP5MC2, IFIH1, ATP6V0A2, H2AX, AP2S1, TNNT2, PLCB2, FZD9, PRKAA2, WNT5A, NDUFS5, JAM3, DVL1, THBS1, TAF5, BRCA2, CLDN4, KCNJ11, HAP1, RAG1, UQCR10, ANAPC2, PSMD3, IRAK1, HNF4G, REST, DNAH2, LEPR, RAC2, PINK1, PTPN6, TRIM21, TNFRSF10A, IL23A, SREBF1, NDUFA8, PPARA, ITGA7, FBXW11, POLE3, FANCE, HSD17B10, IL15, FANCG, RELA, SELPLG, FPR1, ABL2, CREB1, PPP1CA, APAF1, NXT1, CDK5R1, MLXIPL, TCF7L1, CAT, HBEGF, HAT1, MAF, HSPA1A, GNB2, LAMB2, IFNGR2, CLTC, PLA2R1, CAPN2, RELB, VAC14, HLA-DOB, GAD1, PKN2, ARAF, SERPINB9, ATP6V0E2, ATRIP, TBK1, HSPB1, GNAS, RO60, ATP5PB, GRIN3A, PSMC4, CLDN3, UBE2J2, TTN, TUBA1A, BRCA1, PRKG2, JAK2, TOP3A, WNT3, NDUFS6, C5, GNB4, BCL2L1, ARF1, NTRK2, SERPINB2, MYB, DDX3X, CASP9, GRK5, SNRPB, MAPK14, BCL2, RPA3, TLR3, UQCRC1, NDUFB2, VCP, CFL1, GABRA3, HLA-E, CXCR2, TAF10, POLD4, RRAS, ILK, PLA2G4C, SERPING1, TNFRSF14, GNA13, GRK3, SDC2, PTEN, IRF3, CHEK1, COX5A, CD86, GNAQ, NRF1, RPS6KA1, PDE3B, GNG4, CCL20, CXCL3, TUBB6, CLTB, POLR3E, ATP6V0D1, H2AZ1, TGM2, COL5A3, CRTC1, HCFC1, TPM3, IRF1, HDAC3, HK1, JAK1, NLRP3, JUN, EMD, COX5B, ARHGEF12, ARRB1, NUP98, MUS81, CD74, PFN4, COL27A1, SOD1, ARPC3, TOMM40, CREB3L2, ITGA2, TCF7, CDKN1A, NCAM2, MYBL1, SNCAIP, GABRE, POLH, LAMA5, UBE2L3, NDUFV3, GNG11, ABL1, NFYB, TNFSF10, BCL10, EGR3, NDUFA3, BRIP1, C1S, FAAP24, PSMC3, IGF1R, VDR, WNT7B, PLCG2, ITGA2B, CAMK4, POLR3H, CREM, NOP53, NRP1, CFB, RHOG, RAE1, PPP3CC, APC2, UQCR11, ITGA6, IRAK4, STAT4, PSMD13, PPP3R1, CR2, COXFA4, GABRG2, ADORA2B, ATP5F1E, POLR2G, CACNB3, DYNC1I1, CCL5, APOL1, CARD9, PTMA, C3, MMP1, CTNNA1, HLA-C, SERPINB6, KLC3, RANBP3, PSMD2, THBS2, IFNAR2, CLK1, DNAJC3, CALML3, TJP1, PALB2, EEF1A1, ATP5PD, ATP6V0C, MAD2L2, GJA1, MYH9, FOSB, SLC2A4, CIITA, CALR, MAP2K1, UCHL1, SMAD2, TUBA4A, NDUFA6, ITGB7, YWHAG, ATF2, NDUFA2, TUBB4B, GABRG1, BACE1, TAF4B, ACP5, PDE2A, UBE2T, ATP5MC3, BAX, CFH, POLR3D, ATF4, SDC1, CLDN9, DLG4, HNRNPUL1, EZR, APBB1, TMPRSS4, ATP6V1H, TNFRSF10D, SRSF4, ICAM1, GRIN2D, STAT1, EGFR, GTF2I, FZD2, SRPK1, JUP, PTPN11, ATP5F1A, HSPA5, PTK2B, FZD5, EIF2AK2, PSMD11, ADAM17, ATF3, EEF1D, SLC25A4, IFNAR1, PTAFR, EIF4G3, H2AZ2, COL3A1, RYR2, GPS2, TOP3B, PDE3A, CACNA1C, COX4I1, POLR2D, TP53, SOD2, ANAPC4, PTK2, ITPR1, NDUFB7, HRAS, MYBL2, EGR1, HDAC8, TPM2, SKP1, DERL1, SLC2A1, ITGA5
Column: 41598_2017_19010_MOESM13_ESM.xlsx-GENES-CHRONIC_DISEASES; 41598_2017_19010_MOESM12_ESM.xlsx-GENES-CHRONIC_DISEASES
Caption: was applied to all 3717 DEGs found in our analyses of q-values (Supplementary Table **6D**)  Supplementary table 6D

Genes (2404): BCL10, XPO1, UNC13B, PLA2G15, PFN2, ARPC5, COL4A1, EXOSC10, RPP40, EXOC7, DYNC1LI1, CNOT6L, UPF2, CERS6, NLGN4Y, THY1, GALNT2, APP, PRKAG1, PYGB, PGAP1, B3GALNT1, PLOD3, GRIN3B, POLR3D, DNM3, PGAM5, RPS23, KIF5B, SUGT1, PPP3R1, POLR1F, PSMD13, EIF1, DHX16, PPP3CB, PABPC5, MAP2K7, PPIE, PTGER4, NUP85, CLN5, CCL27, PDGFA, OXTR, LPAR3, JAK1, NAGPA, HLA-A, LAPTM4B, VPS28, GABARAP, SART1, EPHA2, RPP30, EPB41L2, USP8, WWP2, TUBB, HTR2C, RPS6KA4, BTG3, GALNT3, CHEK2, PDIA4, STAT2, B3GALT4, ATP6V0E1, CSF3, PTTG1, PPP1R3C, SERPINE1, TUBA3C, CDH15, RPP25L, CX3CL1, TBC1D4, IFNGR1, EPHA1, CDC27, FUT2, STRAP, MRPL4, TRPV6, RARS1, STMN1, CHRNB1, EIF2S2, ORAI3, CASP10, SEC31A, ALDH1B1, CREB3L1, PIAS3, ATP6V0A4, THOC1, ID1, SRF, SH2B3, ITGB2, ICAM3, NPC1, HSPA9, AP4M1, TUBA1C, P4HB, RHEB, NTNG2, PI4KA, CD59, ATF2, MAN1A1, PCNA, ITGA5, KLHL13, EDN1, PIGB, CFL1, S1PR5, PLCB4, DPM2, NUP160, LARS1, AFP, RAP1A, ITGB4, PIK3CA, RPL28, SNRNP200, UBE2G1, FZD1, RAB5A, RAP1GAP, LAPTM4A, F11R, GAPDH, RAB11FIP4, MYH9, NLGN2, RRAGB, ITPR2, CPLX1, PIM1, OCLN, PIK3C2A, CDKN1A, SENP2, TFPI, CERS4, RAD23A, SHANK3, EPRS1, GNAI2, AP1S2, RPS20, TP53, CARD8, BCL2L1, SEMA7A, PDE5A, SDC3, ADCY6, PLD3, C1GALT1, GALNT1, GAB2, HLA-DPB1, SPRED3, ATG5, SCNN1B, PLXNA3, LAMA2, PLCG1, B4GALT4, TGFBR2, FZD7, ARHGEF11, AP2B1, ENPP2, RAB3B, SEMA5A, TBKBP1, PABPC1, FES, SYMPK, FBXO6, DHX15, RHOD, SNAP25, ITGA9, SEMA3E, CCNA1, COL1A2, UBA7, GPC1, EXOC3, C5, NFATC2, PSMB3, ALDOA, GJA1, MUC7, PHKB, KEAP1, GRM3, MCM7, CCNE1, CACYBP, DNM1, CTSS, UBA1, GNA13, TSC2, CDK7, VCP, PTAFR, EPHA4, BET1L, CXCL12, OPRL1, PIGV, NCK2, RASAL2, GEMIN7, PIGF, UGGT2, STAT3, CNGA1, ATP6V0D1, GPR156, SFN, MAPK11, LDLR, GLUD1, RAB31, ALOX12, TXNDC5, CYLD, INHBA, IFNAR1, DNAJC3, MECOM, CACNA1S, RPL9, CPT1C, ORAI2, PARD3, CALD1, SMC1A, ATP6AP1, PPP3CA, GNPTAB, PLPP3, IFNGR2, NGF, WASF2, ADCY9, PPARG, MAPKAPK5, MFNG, TNFRSF25, DNAJB2, CCNB3, PTGS2, RPN1, PXN, UBE2W, RICTOR, C2orf15, RALB, FZD9, RAC3, SCD, NPR2, ADRA1B, SF3B5, LMAN2, PSMD2, RPL30, THOC6, PPARA, MAPK8IP1, IL21R, RPS15A, FKBP4, ALDH9A1, SIPA1, EIF3C, UBE3C, BUB1B, GADD45B, HLA-E, PRKCQ, UGCG, PRKCE, CAMK2D, GRIK2, CCR10, RPLP0, COMT, VPS25, BUD31, ITGA4, OCRL, PIK3R3, TLR2, EPN3, RABEP1, COL6A3, FN1, RPP14, LMO7, CREB5, CLCA2, ITGB8, RAB22A, MYL7, MOGS, RAP1B, NRAS, EIF3D, MRPS12, PIGT, MRPS2, PIWIL4, SLC24A1, A4GALT, SIPA1L3, SRP14, CASK, ARHGAP35, MRPL19, EHHADH, CAMK2B, LATS2, SNRPA, NECTIN3, SPHK1, SNRPB, CCL26, TARS3, IL1R1, AP3M1, CLDN9, TYK2, EIF3G, SGK1, DNAJC5, HLA-G, PDK1, TNFRSF12A, SHANK2, TFDP1, EPHA5, SDC4, KIF5C, CDH1, MYO10, SFRP1, AKT3, RPS13, MCM4, CPT1B, MYL6, EIF3CL, MRPL2, FOLR1, PRDM4, GAD1, B3GLCT, CALB1, IPPK, TJP3, HLA-B, UBQLN1, CXXC4, PTPRB, U2AF2, SIRT1, EDC3, WNT11, PAK4, CANX, KCNJ2, SIGLEC1, CRKL, UBE2D2, CALML3, HAGH, PTPN11, SAE1, HOXD10, RPS18, PPP2R5B, BEX3, CTNNBL1, GALNS, CERS5, HMMR, LAMA5, JAK3, KPNB1, RRAGD, POLR1E, TPP1, PRKAA1, INHBB, NECTIN2, ITGA2B, VEGFB, CADM1, LYN, PPIF, DIAPH2, PML, WWP1, P2RX6, TSG101, PSMA7, PPP2CB, BAG2, CXCL16, POLR3C, SRSF2, CBLC, POMP, DDB2, PLCB3, ESR1, ANAPC13, JAG1, CHERP, SH3KBP1, CHEK1, PLCG2, EFTUD2, DVL3, PTK2B, MTFMT, ADRB1, BTG2, HSP90AB1, CTNNB1, FGF19, SNAI2, TNFRSF10B, EOGT, MTM1, SPRY2, ME2, PSEN2, EFNA5, PIP4K2C, CKAP4, E2F1, POFUT1, CTSO, TFRC, MAD2L2, PLCE1, NEGR1, PFKL, PLAUR, SNRPD3, STAT6, BCL6, STAG1, NXT1, CDC45, GTF2IRD1, TCERG1, LAMA3, POLR3H, MOB1A, ME1, EIF4A3, TRPV4, NFKBIE, INSR, IL6, PLA2G4A, MASP1, PPP2CA, SH3GL3, MAGI3, CDC14B, EDAR, FPR1, CTSF, NUP153, CNOT7, EXOSC5, STK4, LPCAT4, NCBP1, RHOBTB2, IRAK1, KCNK5, PSMC4, SEC31B, PREX1, THRB, RPL34, ACSL5, MMP9, TMSB4X, LLGL1, SHC3, HPSE, ALDH7A1, INPP1, SP1, STT3A, CASP7, TP73, SEC61A1, ROCK2, TUSC3, TOLLIP, INHBC, ITGA6, MRPL10, SELENOI, NECTIN1, TGFB2, STX3, ACTN4, IRAK2, NCAM1, MEF2C, RIN1, GALNT6, ASIC1, AP2S1, AKT1S1, ANGPTL4, SLC8A1, PRKG1, FAU, PIP5K1A, GSN, EGFR, NLRX1, KAT2A, DUSP1, WNT6, CFB, IFNAR2, CXCL2, CXCL1, FUT3, DOLPP1, EEF1A2, SF3B1, CSNK1D, RAB5B, PGK1, TAB1, PSMB7, CTNS, CCDC12, ST6GALNAC6, C1S, HAP1, FOXO1, ACSL3, CNTN1, UBE2Q2, NUP54, ARSG, HBEGF, IL13RA1, SEMA4B, SLC27A5, PSMD6, XRN1, TNFRSF10A, TNFSF15, HYAL1, FGFR4, FGF13, SERPING1, ANGPT4, SAR1B, CTSW, CAT, CLTCL1, TJAP1, PPIL1, CDC26, PDGFB, ITGA1, EXOC2, PTGER3, SLC36A1, BIRC3, ARAP2, ABL2, CREB1, NCOA1, TEAD2, SPP1, SEC61B, PRKAA2, RAPGEF6, UBXN6, DGKQ, PDE3B, PLA2G4B, CXCL11, SH2B1, IL1A, ARNT, PRPF38B, ATP1A1, HERC4, BIRC5, BTG1, ORAI1, IL17RA, PPP1R15A, STXBP1, CA12, NUP88, SLC12A5, PRKACA, POP7, THBS2, MAPKAPK3, FZR1, RPP38, ELOB, IL13RA2, MRPS18C, SMC1B, SNRNP27, IL6R, ARHGEF4, SPRED2, CACNB3, SMAP2, ITGAE, CD22, F2R, KLHL9, CHMP2A, ATP6V0C, AZI2, SDC1, EEF1A1, SRSF1, ZMAT2, CASP8, ALG1, THBS1, POLR3E, EHD3, ATP6V1E1, INPP4B, EIF4G2, IGF2, CASP1, LCK, AARS1, FUT4, AKR1B1, MBTPS1, CARD6, KAT2B, KCNN4, MME, MGAT3, PSMB10, ANAPC2, IQSEC1, NAPA, ORC6, MRPL24, NLK, TRAF2, EDEM1, VANGL1, CDC23, PRPF38A, PPARD, C3, GNA12, INPPL1, SF3B4, SNRPE, MC1R, PDIA3, B3GNT3, VPS4B, BCL2, NCF1, RAB11FIP1, NTSR1, NOTCH1, DPYSL2, PRKCSH, DKK1, BAD, FMN2, PSMB9, BPNT2, MED14, GABRA2, KARS1, YWHAQ, PAK6, TUBA1B, PSMC3, EPHA3, FGD3, MYL6B, NFKBIB, CD44, ERO1B, E2F4, RGS2, WEE1, IRF7, HNRNPA3, TNFRSF9, NCKAP1, NTN1, BIRC2, YWHAH, BCL2L11, MRPL21, LAMC1, MCOLN1, RPL14, OS9, PUF60, HEXB, YARS1, DDB1, ABL1, GYS1, ZNF274, ACSL1, MLKL, P2RY1, MRPL14, EIF3B, GALNT10, PI4KB, SEMA3D, MRPL13, TRIP12, TRPA1, RCAN2, NRG1, GABRA3, NAA38, GUSB, PIGG, EIF4EBP1, HSPH1, E2F5, QRSL1, EXOSC1, CERS2, BMP8B, SLC16A10, FOXO4, MRPL9, EIF3F, TOB2, PDE6G, MKNK2, MAOA, POLR1C, CACNA2D4, PSAPL1, LAMP3, MYLK, ARAF, SLC1A3, PRPF19, ITCH, PRICKLE1, FZD10, CAPN2, DNAJC10, STAT5A, RAF1, CARS2, SMAD2, MCM3, IQSEC2, ARPC3, TSPO, STK3, TICAM1, NEO1, EPN1, ACOX2, INHBE, POLR3G, MAG, RPL35, LAMB3, KCNQ4, ITPKB, BRCA1, PRPF40B, WNT7B, TLR4, P2RY6, YWHAB, MAGI1, EIF4G1, INPP5A, COL21A1, GCNT4, NGEF, FADS2, ORC3, SCNN1A, CDC42, PARD6B, PSMD7, RBX1, EPN2, RXRB, ASAP3, LTB, NAGLU, TUBB6, PABPC3, RHOQ, CDC7, CUL7, POLR1H, SCARB2, STK11, FBP1, SOCS2, INPP5K, UFD1, HYOU1, ATP6V1C1, RAB11FIP2, CD86, COL5A2, PPP2R2A, CASP9, PIP4K2A, COL11A1, CHPT1, MYLK4, GLUL, ORC2, ERC1, FPR2, STING1, ADRB2, RPS25, LAMA1, SNAP29, ADCY7, NUDT16, ST3GAL6, MGRN1, LIMK1, FBXW7, LDLRAP1, CCN2, OTUD5, XAB2, TCF7L2, YARS2, EPHB2, CXCL14, ALDH3A2, EXOSC7, SKP1, NUP43, MRPL34, GLS, PFKFB4, DNM2, SMO, CA3, DVL1, ATP2A2, CDK4, ABLIM3, SMAD9, ECSIT, CLDN23, MAP3K7, ACER3, DGKD, VAV2, MYL2, NGFR, GANAB, MAP3K11, GRK5, SOCS7, RIGI, FLNA, NUP210, BMAL1, STX4, PSMC5, VEGFC, ETS2, EPB41L3, RAPGEF5, FGF2, POLR2E, CHRM4, SLC1A5, IGF2R, CAV1, KCNMA1, GNG4, ARHGDIA, CTBP2, SPCS2, FKBP5, OR52N2, UBE2I, MRPL3, MAP3K12, RPL29, IL20RB, SLC4A2, BUB1, CHRNB4, HSPA1L, MGAT1, YWHAG, PSMF1, HMOX1, NOTCH3, COL6A1, OLR1, RPS8, PSMD1, SIL1, RPL15, DUSP9, UBE3B, PPP2R5D, PSD4, GCNT2, COL4A4, MAN2A1, CXCR2, TNFRSF1A, GALNT14, CNOT3, CDC6, PFN1, CLDN16, IL2RB, PTK2, FUT1, CDS2, AP1M2, PARP1, MYC, RASA3, PLPP1, RPS6KB2, CCNB1, MED16, CRK, TJP1, WNT16, P2RY2, LDHC, PHKA2, TRADD, LRRC4B, TEC, RPTOR, ACER2, JAM3, FZD8, ITGA10, RHOA, NAGA, MRPL16, RPL12, NUP37, BTC, ATP6V0D2, WNT4, PIAS4, PCBP1, ELAC2, ULK1, MED12, EGLN2, RB1, PIGQ, CAPN1, CCNB2, MAPK10, ARRB1, FMR1, CNOT2, IL18R1, MRPS11, MGAT4A, PPM1B, EPS15, PPP1R3F, TGFB1, PPP1R12C, AFDN, SLC25A4, SMPD2, CDH2, RPS3, NTN4, PARVB, SH2D2A, SEC62, RYR1, TRA2A, GNA11, STAT4, ISG15, LIMK2, MSN, ZYX, CACNG8, ALG11, FH, NR4A1, BAK1, MDH2, TNFRSF1B, IL20, DGKG, CDK6, PPP2R3A, STIM1, CA5B, CTNNBIP1, LFNG, CARD11, POLR1B, COL12A1, MAP3K5, GGA2, SPRED1, ATP1B3, RPS5, BAMBI, HAGHL, PARS2, PARVA, F2RL1, ATF4, TAOK2, HTR7, ST6GALNAC1, ALG5, VIPR1, RAB11FIP3, AMPH, PDE2A, EGLN1, SLIT3, TWIST1, RRAGA, G6PC3, CALCRL, RPP21, LAMC2, MAN1B1, CSNK1A1, TUBA4A, GPC4, ANK1, GRIN2D, PLA2G4C, GABRQ, MAPK14, EPB41, SCP2, SLIT2, SELL, LARS2, SYNJ2, RDX, RET, RALA, TACR1, TKFC, FARS2, TLR5, ACE2, CDC25A, RAMP2, DAXX, RASGRP3, HSPA1A, MBTPS2, MAP2K5, RAPGEF2, RASSF1, MYH3, F12, DLG4, ZCCHC7, SEMA3F, FBXO2, IL7, PTPN6, SMC3, RPL4, SLC27A4, TNNC2, HARS2, ULK2, ACVR1C, PYM1, NF1, UPF1, RAB3A, GNG12, DDX23, COL2A1, PDCD6IP, SRP19, SNAP23, MCM6, LPAR6, NPFFR2, ITGB6, NCOA2, IL12RB2, TWIST2, SNU13, IL2RG, DLAT, DDX3X, MRPL11, TUBB2B, UBE2R2, ARPC1A, IGF1R, GALNT12, SLC17A5, TNFSF13B, SH3GL1, MAN1A2, CST3, CXCL3, PLXNB2, AP2A1, KIT, CDKN2C, ALOX15B, RASGRF1, UPF3A, SLC1A1, ATP6V1E2, VPS37C, ST3GAL4, NR3C1, PYCARD, UBE2D3, CFLAR, MAGI2, RNF185, WARS2, GALNT5, USE1, DIS3, SRGAP2, RNF5, MAP3K8, RARS2, STAM, PSMD3, PHAX, KCNQ5, TAB2, CACNG4, GLB1, UBA52, LPAR5, SMAD6, P2RX7, RPL5, SARS2, RASSF6, STIM2, IL1RAP, PRKAR2A, IDUA, CCR7, ILK, SORBS1, IL12A, MRPS15, DEGS1, CD14, RGS14, GHR, ACTG1, DNAJB1, BAX, CCL20, CISH, PAN2, RFNG, ALG3, DUSP7, SMAD1, RPS14, DGKI, PDE1C, JUNB, MEF2A, UBE2O, UBE4B, IL18, PSMD8, GTF2I, CAV2, ICAM2, VARS2, RPN2, FAS, SSX2IP, SNF8, RPS6KA1, CNOT9, CTSB, NRXN2, SEC24D, NCOR1, DAAM2, TRA2B, GPAA1, NCF2, CDKN1C, ARAP3, PTGS1, IL24, MCM2, HEXA, RYR2, RAB11B, RHOBTB1, MYH15, GALNT13, CTTN, RPS6, UBQLNL, CHMP4C, SKIC3, FGF11, MARCKS, RASGRP2, CTBP1, MAPKAPK2, HRH1, CLDN3, S1PR3, ACSS1, OGT, POM121, ANAPC5, ST3GAL1, ARSA, PRPF4, FZD6, GATB, SRP9, RPS6KB1, MAPK1, TCF7, PRKAR2B, CACNB4, IMPA1, RPL3L, PRKDC, THOC5, DUSP5, SCN1A, PPP1R1B, B4GALT2, ATP2B1, PRKAR1A, COL5A3, DMBT1, DCPS, DCTN2, DLG1, TJP2, PTPRM, PLAA, FZD2, ITPKC, NCAM2, JAK2, TUBA1A, PLA2G6, ACAT1, TNFRSF6B, VAPA, AP2M1, AQP1, PIWIL2, RPS24, FXR2, CNTF, ATP1B1, IKBKE, CTSA, NFASC, PATL1, BDNF, XRN2, PTGFR, CACNA2D3, IMMP2L, DRD2, SUMF1, FGFR2, SEMA6A, LIFR, FST, TRPC1, SEMA3A, HSP90B1, GLI2, SH3GLB1, MRPS16, DARS1, POLR2G, COL27A1, PLA2G12A, WFS1, KL, WWC1, PIGL, CXCL9, DIAPH1, ENO2, SEMA6C, PLXNC1, ID2, SNRNP40, POM121C, BRK1, DYNC1I1, TBXAS1, SPRY1, KDR, TNC, HDAC3, JAM2, FLOT2, NPBWR1, PRKAR1B, NRP1, SMPD4, IKBKB, ACACA, SGSH, POLR2H, CLTB, TNFRSF11B, DOCK1, CAMK2G, CERK, DCN, IRF1, MYH10, SEMA4F, DCTN4, WNT7A, PFN4, LSM3, SEMA5B, MRPL15, CD40, NUP155, SLC18A2, ARRB2, PSMD4, MPHOSPH6, CDC5L, MRPS5, PTEN, MTREX, PLA2G4E, MAP2K4, WBP11, SKP2, CSNK2A2, WTIP, RPL35A, THBS3, PKM, LAMP2, RAC1, PRKAB2, ERN1, RPS27A, IRAK3, RPL17, B3GNT4, PLEKHO2, UNC5B, POMT1, TXNL4A, LPCAT1, ETV6, CD274, RAMP1, PDGFC, MRPL22, ATP6V1B1, BNIP1, COL4A6, LRP6, ATP6V1F, MRPL12, ACAP3, CLTA, ACOX3, UBE2L3, EPHB6, E2F3, SLC27A6, DDX46, PAK2, NOD1, ANAPC4, PARD6A, CXCL10, MET, VANGL2, ST6GALNAC4, RPL3, DNAJB11, KCNJ12, GUCY1A2, SMPD3, PRKX, HRAS, RPL11, AVPR2, B3GALT1, IQGAP1, STX8, PROC, SGPL1, VPS36, BAIAP2, MGAT5B, VCL, TNFRSF21, RASGRF2, MAPK7, TBK1, CARD9, RASAL1, EIF2B5, DERL1, FARSB, ACHE, OR52E2, ITGB1, SSR4, GLO1, IL15RA, PPIL2, DNM1L, PSMB8, DIS3L, MRPL35, RFT1, ALYREF, PC, DDOST, AMOT, TAS2R5, SMAD5, HSPA4L, NOD2, RASA1, GIT1, WASF1, DBF4, TRIP10, LPAR4, DNAJA1, IL11, ANGPT1, PRKCD, ITGAV, ACADM, USP39, ESPL1, SERPINF2, CPT1A, ST3GAL5, SGMS2, BRAF, SEH1L, CERS3, SEC11C, PIGX, GNS, CHMP3, CDH4, DNAJC6, RBM22, ABAT, RXRA, TOB1, ACACB, VASP, CA2, NTRK2, NEDD4, DOLK, HSPA5, UBQLN4, DUSP3, B4GALT1, STAT5B, S1PR1, GYS2, CLOCK, RPS6KA6, IL23A, EIF3I, SPRY4, MOB1B, MLST8, LAMB2, EIF4E2, P2RX4, MRPL28, MRPS7, HGS, LEPR, PSMB4, MRPS18A, RPL31, ARHGEF6, SF3B6, MYD88, CGN, DNASE2, PROS1, TNXB, CYBB, GNAS, EIF4B, PDE3A, RAG1, JUN, BEST2, CSF1R, ADCY3, NOS1, CD276, TPR, ANAPC11, EIF2AK2, TBXA2R, PSMD11, NR1H3, PPP1CB, NXT2, RSL24D1, WNT10B, CA9, PRKACB, POGLUT1, KCNMB4, SIPA1L2, DUSP6, ATM, NUP62, RBM8A, ABLIM1, UBR5, MEFV, RPL22L1, SPCS3, HERC3, FLT3LG, PDGFRB, PRLR, RRAS, CRB3, ATG12, PAFAH1B3, GRIN2A, GPLD1, NPY1R, MMP7, CD63, DDX42, RBMX, SDC2, DNAJB12, CLDN4, CTNND1, CACNG7, UBE2A, CTNNA1, MDH1, RRBP1, GNB4, GEMIN8, LPAR2, PIGS, RPS2, HK1, CADM3, RPS11, SELENOS, UBE2M, MAP4K3, GGA3, RPL7, TFAP4, GEMIN4, SPN, STAM2, PAFAH1B1, PTPN1, PRKD2, SRSF3, CBL, PLAT, SSH3, UBA6, SMNDC1, RAB11FIP5, SCD5, EDNRB, PLA2G2A, HLA-C, GUCY1B1, B4GALT5, ROBO3, LIPE, CHMP5, RPL37A, VAMP8, INPP5B, PPP1CC, TNFSF9, TF, PTCH1, PIN1, DET1, TAOK1, EHD1, STT3B, GNPTG, MMP1, SPIRE1, LSM7, ARHGEF12, NUP98, SLC38A1, CDC34, CDC40, DBI, ARPC1B, CCNH, IL1B, TNFRSF18, IRF5, ARHGEF7, RPL23, TBL1X, AQR, EXOSC4, RPL8, ACAP2, AP3B1, ALG8, STX2, GNAQ, ABI2, GAA, B3GNT5, EPHB3, NUP93, SPTLC3, PIGK, OSMR, CREB3L2, PRPF31, DGKH, UNC13A, GALNT7, SEC24B, RPL37, ST6GAL1, IL17RB, ITGA11, CDIPT, NEDD4L, SEMA3C, TNFRSF10D, SIAH1, GABRG2, PAN3, PLCB1, SEMA4A, CLNS1A, ADORA1, MAP2K6, MGAT5, CSF1, RPS12, DHX58, STUB1, CCNE2, ALG12, ROBO1, AXIN1, RPSA2, PPT1, RBM17, F3, MRPS21, GNA15, COL5A1, MRPS9, ALG14, MAP2K3, DIAPH3, NOG, PLAAT3, TRIM37, EIF2B1, ELK1, HKDC1, BCL3, POFUT2, PRPF8, LDHB, EXOSC2, NKD2, RALBP1, PVR, CEPT1, THBD, CALR, ENAH, RIPK1, XPOT, EIF4E, GXYLT2, PRICKLE2, WNT9A, AP1B1, HTR1D, LTBP1, CD36, AP2A2, PHKG2, MGAT4B, PIK3C3, FLNC, SF3A2, PSTK, ACSL4, PLK2, DYNC2H1, SLC6A11, AGRN, TNFSF14, EIF1AX, RAPGEF1, IARS2, TNF, F8, MRPL1, ORC1, EFNB1, CCND2, CFH, MRPL32, GLUD2, PLAU, PDHA1, EIF2B3, RRAGC, SEC61G, LSM2, SRSF4, WASF3, SORT1, KITLG, PLTP, AGAP2, GLG1, PPP3CC, NSF, GEMIN5, FOSL1, POLR2D, EIF2AK3, NTF3, RPS6KA3, TCIRG1, EIF3E, AQP3, HNRNPK, HDAC1, LUM, CHST10, TCF7L1, RNF125, IL4R, KSR1, NFE2L2, L1CAM, CBLB, BMP2, GRK3, UBE2E3, UBE2K, FZD5, TIAM1, CYP27A1, VCAM1, DDIT4, SEMA6B, LAMA4, CACNA1C, SEC11A, GNG11, CHRM3, UPF3B, VPS37B, SHC1, VCAN, TRIP6, VDAC3, YKT6, SNRPC, TIMP3, ASAP1, NRCAM, CUL2, ACSBG2, PRKAG2, B4GALNT1, YWHAE, DUSP4, POLR2B, PLPP2, PTPRR, LPAR1, SRGAP3, TFDP2, UBE2N, PIK3CD, AP3D1, PIP5K1C, CLDN1, ADORA2A, CYP4X1, LDHD, ERCC8, THOC2, LSM1, PPP2R1A, CACNA2D1, RPP25, MAOB, CLTC, PDIA6, SMURF1, GRK2, IDS, BBC3, PIGW, SREBF1, TNFSF10, ITPR1, CLDN15, PRPF3, ABLIM2, TRAF6, WNT2B, CNOT8, SELPLG, SPHK2, POLR2F, C2, CARS1, RGL2, ABCA2, ADRA2C, PARN, ULK3, SSH1, PIK3C2B, PPP1R12A, SGPP2, SKIC8, FGD1, MAD2L1, MAPT, ST3GAL2, AP3M2, POP5, SYNJ1, SLC3A2, PPP2R5A, SOX2, AMOTL1, CCL5, MRPS10, ACSS2, GNG10, ALOX5, ICAM1, ADORA2B, SIN3A, MAP4K4, STX18, STAG2, SCNN1G, BAG1, TNFRSF10C, NFKB2, HSPB1, TXK, CD38, FASN, SMAD7, TNFRSF8, HLA-DMA, NEU3, HLA-DRA, COL1A1, PI4K2B, PLD2, ST6GALNAC5, SOD2, MED24, HK2, PRKG2, TNFSF11, TH, LAMB1, DDX39B, PSMB6, BMPR2, GABRP, COL3A1, FOXO3, CFI, SLC16A2, EIF4A2, PFKP, TANK, ACP5, PREB, IMPA2, SLC12A2, FGFR1, DVL2, RELB, CCNA2, FGF5, C8orf44-SGK3, ACVR1, ACTB, CSF2, MAP3K2, TRAK2, RPLP2, COL6A2, LSM4, BMPR1B, IL15, TENT4A, AKT2, SPCS1, VDAC1, EIF3J, IL20RA, SUMO3, MARCKSL1, HLA-DQB1, ARHGEF1, SLC27A1, ATP2B4, CXCL8, MYL9, MAPK12, GNAO1, FYN, AP1M1, SLC25A5, MED13L, SRSF7, RPS15, ALCAM, GALNT4, AXIN2, NLRP3, HLA-DOB, IL1R2, CXCR1, SEMA4G, GEMIN6, AKR1B10, GXYLT1, FOXO6, PLXNA2, AGPS, RPS21, CTSH, ITGA7, APC2, MRPL18, UBE2C, ATP6V1H, MAP4K2, INPP5D, POLR2A, CA8, SEMA4C, PAK1, GNB5, TNFRSF14, SRP72, CDH3, SEMA4D, TP53BP2, MRPL36, GNAI3, SKIC2, NECTIN4, SH3GLB2, TEAD4, MAP3K20, TIMP1, TNFRSF19, NUDT16L1, EIF3H, ZBTB17, IRS1, EDA, ENTPD4, POLR3B, ROCK1, CHMP7, RELA, KDSR, CNTNAP1, CDC25C, ST3GAL3, APOC3, PATJ, MID1, GADD45A, TRAF1, PLCB2, NKD1, CASP3, GRIN3A, RPL27A, PIAS2, RPL36, F5, MPZL1, PABPC4L, VAMP3, MYH14, C1R, RPL38, GNAL, MAPK8IP3, PKMYT1, POP1, IFIH1, PIGM, NPR1, LPCAT2, RPL6, SLC2A1, SOCS5, POLR3K, ARFGAP2, TAB3, SLC2A4, CFD, INPP5J, AP1G1, CDC16, ADRA1D, M6PR, LAMP1, STRADA, PFKFB2, AAAS, KIDINS220, PIP4K2B, CYP2J2, MAPK13, MRPL27, HDAC2, CDC20, WNT3, PRKCA, DOCK4, PABPC4, PORCN, CST4, EHD4, LAMTOR3, UBE2J2, SRGAP1, RUVBL1, STX1B, B4GALT3, RPS27L, RPL13, GRHPR, RASGRP1, OR2S2, RAPGEF3, CD46, FYB1, GBA1, RGL1, GCNT3, CCND1, FRAT2, TAOK3, HNRNPU, EIF4G3, STAT1, PDGFRA, THOC3, PITX2, AP3S2, PSMB1, TUBB3, TRAM1, SRSF9, STX10, FUT9, XBP1, RPL22, ETS1, PHF5A, VTA1, UBOX5, NPLOC4, CD68, MRPL20, PIGZ, EIF2B4, DPM3, PPP2R2C, UBE2L6, AP1S3, CAB39L, FBXW11, DPAGT1, MAGED1, EPB41L1, MED4, INPP4A, ACAT2, GCNT1, MRPL33, FLNB, GUCY1A1, ATP6V0A1, AP4B1, TNFAIP3, RPS4Y1, UBE2G2, KCNB1, DUSP2, HNRNPM, PTPRF, CACNA1B, DPM1, SHANK1, ARPC2, PLXNA1, ITGB7, SRSF6, EHD2, SOCS1, MAPK8IP2, IL6ST, LAPTM5, ID3, GLA, TLR3, MAP3K1, XPO5, EEA1, CD8A, PLK1, PLK3, GGA1, MAD1L1, DNAJC1, IL22RA1, BNIP3, CLCF1, HSPD1, EXOSC8, CHMP4B, NARS2, LEF1, CUL4B, PPT2, DAB2, RASA2, MRAS, MMP2, RPS10, GABRG1, NTF4, CR2, MARS2, MAP2K1, MAP3K4, VDR, ERBIN, SSR2, ITGA2, HGSNAT, MPDZ, PSAP, IKBKG, GNB2, PLCD3, SSR1, MDM2, ACAP1, CCL2, PLK4, PAK3, PPP1R3B, RAE1, SLC27A2, ERLEC1, CPEB1, SOCS6, EPHB4, CCL22, SEC24C, RPS26, LHB, ASAP2, ATP6V0A2, IL7R, AP1S1, CSNK2A1, RPL18A, GRK6, RPL32, CCND3, UBA2, THRA, SLC38A5, ARHGDIB, NARS1, VTCN1, TUBB4B, SMPD1, WNT5A, BCAP31, DUSP8, GABARAPL1, FUCA1, UBE2D4, PTPRJ, HLA-DPA1, ALG2, PFKFB3, MAVS, DDX5, DUSP10, STX11, GM2A, ATP6V0B, DLG2, RPL13A, RPL27, PLRG1, MRPS6, SNAI1, POLR2L, CPT2, TRPM8, AGA, RAC2, WNT5B, RAN, MCM5, ACVR1B, ID4, PIK3CB, CUL1, CCL28, CDKN1B, CD47, CTSZ, EXOSC9, CASC3, PARD6G, PRPF6, PLXNB3, B4GALT6, HARS1, POP4, DGKA, PLCD1, UBE2Z, YOD1, EFNA1, STX6, EZR, SMURF2, IRAK4, ACVR2B, CPS1, FGFR3, RBL1, SEMA3G, ATP6V0E2, UGGT1, PPP1CA, RPL19, CD70, GABRE, ITGA3, IRF3, TNFRSF11A, CUL4A, VEGFA, EREG, IARS1, MAP2K2, ACTG2, RPS9, MAPK3, SNRPD1, TEAD1, C1GALT1C1, FARSA, XIAP, PIKFYVE, NF2, FZD4, WNT3A, CDS1, SRP68, PLXNB1, RASSF5, RAPGEF4, RPL10A, TLN2, FGR, CYBA, CA13, TACC3, FRS2, C3AR1, E2F2, CAMK4, RPS6KA2, ETV7, RAB7A, PDCD1LG2, SAR1A, VDAC2, NLRP1, EPHA6, CTSC, PDCD4, PDGFD, UBQLN2, DARS2
Column: 41598_2017_19010_MOESM13_ESM.xlsx-COMPARED_GENES-INVASION_AND_METASTASIS_X_EVADING_GROWTH_SUPPRESSORS; 41598_2017_19010_MOESM12_ESM.xlsx-COMPARED_GENES-INVASION_AND_METASTASIS_X_EVADING_GROWTH_SUPPRESSORS
Caption: was applied to all 3717 DEGs found in our analyses of q-values (Supplementary Table **6D**)  Supplementary table 6D

Paper: PMC5792437 (part 12 of 66)
